Paper: PMC9122698
Source: Rummagene, which extracts columns of genes from supplementary tables. Genes are given as human symbols even where the study used another organism, and not in the table's order.

Column: BMRI2022-4006507.nxml--Gene
Genes (20): ACTG2 ALB APOA1 CASQ2 CNN1 CYP17A1 DES ECRG4 EZHIP FGA FGG HSPB6 MYH11 ORM1 PGA5 SMPX SMYD1 SYNM TACR2 VIP
